Paper: PMC2581805
Gene lists read by software from the paper's tables and supplementary files (Rummagene). Names were converted to human gene symbols, whatever the organism studied; row order is not kept.

Column: pone.0003726.s003.doc-0-Top_50_probes_upregulated_or_downregulated_in_wt_versus_mutant_miR-122-expressing_cells
Caption: **Table S3**  Effect of miR-122 overexpression on gene expression in differentiated hESC(0.11 MB DOC)  Click here for additional data file
Genes (39): ACTN3, ADGRG2, ALPG, CHODL, CXCR4, DAZL, DEPTOR, DNMT3B, FA2H, FOXG1, FZD5, GNAS, HHEX, JARID2, KHDC1, LRP8, MMP1, MT1E, MT1F, MT1G, MT1H, MT1M, MT1X, MT2A, NANOG, NFIB, NGFR, NMRK2, POLR3G, PTPRZ1, PYCARD, RABGAP1L, RASGRP2, SOX2, TRPC6, TTYH1, UGT8, UTF1, ZIC3

Column: pone.0003726.s003.doc-0-Top_50_probes_upregulated_or_downregulated_in_wt_versus_mutant_miR-122-expressing_cells_3
Caption: **Table S3**  Effect of miR-122 overexpression on gene expression in differentiated hESC(0.11 MB DOC)  Click here for additional data file
Genes (43): ACKR3, ANKS1A, AQP1, CDKN2B, CGA, CHN2, COL15A1, COL3A1, COL5A1, CRH, DCAF6, DKK2, EPAS1, EPB41L3, FAT4, GABRP, GPC5, GUCY1A1, HAND1, HSD3B1, HTRA1, IGFBP3, IGFBP7, IL1R1, LRRN3, LUM, MBD2, MFAP5, MS4A6A, NRP1, OLFML2B, PIK3R1, PLAC8, PRSS12, PTN, RCAN1, SLC1A4, SLC27A6, SMARCA2, STS, SYNPO, TGM2, VTCN1
